Source: Rummagene, which extracts columns of genes from supplementary tables. Genes are given as human symbols even where the study used another organism, and not in the table's order.

Genes (32): AKT1, AKT2, ARID1A, ATM, BAP1, BRAF, BRCA1, BRCA2, CDKN2A, ERBB2, ERBB3, FANCA, FGFR1, HRAS, IDH1, IDH2, KIT, KRAS, MET, MLH1, MTOR, MYC, NBN, NF1, NRAS, PALB2, PIK3CA, PTCH1, RB1, SMARCA4, TP53, TSC2
Column: 12885_2024_12261_MOESM1_ESM.docx-3-Gene

Paper: PMC11046933
